Gene lists read by software from the paper's tables and supplementary files (Rummagene). Names were converted to human gene symbols, whatever the organism studied; row order is not kept.

Genes (23): TMSB15B PTN EPHX3 DNMT3A ICAM1 TGFB1 FBLN2 MATN2 GINS4 WSCD1 L1TD1 RARB ADM ORC2 CPN1 PRDM14 VCAM1 FGFR2 RAP1GAP RASSF1 CCND1 AEN EPHA2
Column: KEPI_19_2308920.nxml-Table_3-Gene

Genes (9): CCND1 VCAM1 EPHX3 RARB CTNNB1 MYBL2 AEN DDAH1 ADM
Column: KEPI_19_2308920.nxml-Table_4-Gene

Genes (137): ADAMTS1 CDC25A CPN1 MYC DBNDD1 COL1A1 EPHA2 NDRG1 ADM ETV4 MTDH FGFR2 TGFB1 CCN2 FOXO1 EGF EFEMP1 RRP9 CCNB1 FOXO4 VCAM1 NCAPH PECAM1 SLC5A6 KLF4 XIAP L1TD1 RAP1GAP SPP1 ERCC6L IL13RA2 CDH1 RPSA MMP2 CDC25C LIN28A HIF1A CAV1 MATN2 RASSF1 ANGPTL4 MAP2K4 CCL2 PRDM14 MCM10 DTYMK COL1A2 PLAU CLDN6 GINS4 NME1 EPHX3 ORC1 AEN CTNNB1 PTEN DSCC1 NDUFAF7 VRTN APAF1 ICAM1 CCND2 CEBPD TXLNG LPL RHOC CCND1 CPM HBEGF CCNA2 DDIT4 GJC1 MYBL2 TMSB15A TMSB15B NOS3 ZIC3 IGFBP3 FOXO6 BCL2 AGRN CRIPTO CXCL1 KDR HGF RARB CD44 CYP26A1 CTNND2 EREG DDAH1 FOS GPI FBLN2 LPAR4 PTN BCL6 NRP2 MMP9 FOXO3 RBM14 BRMS1 PSCA CSF1 SPARC VEGFA EPHA1 CXCR4 WSCD1 CHEK2 DNMT3A BAX HESX1 CLGN CCNB2 ORC2 MKI67 GPR19 CDKN1A MTA1 HELLS PEBP1 LTBP1 MGMT PWP2 GDF3 CD82 NANOG MDM2 HSPA1A PITX2 TNC PTGS2 KISS1 OLFM4 GLI1 USP22
Column: KEPI_A_2308920_SM8430.xlsx-gene-Gene; KEPI_A_2308920_SM8430.xlsx-CpG_dfdr0_1-Gene; KEPI_A_2308920_SM8430.xlsx-PC_dfdr0_1-Gene

Genes (30): AEN CAV1 GINS4 MATN2 CPN1 ICAM1 EPHX3 ORC2 RASSF1 PTN VCAM1 RAP1GAP TGFB1 CRIPTO RARB WSCD1 ETV4 L1TD1 DNMT3A CTNNB1 EFEMP1 EPHA2 TMSB15B FBLN2 PRDM14 FGFR2 CCND1 PITX2 SLC5A6 ADM
Column: KEPI_A_2308920_SM8430.xlsx-gene-Significant_Genes_in_CpG_Site-Level_Analysis

Genes (28): ORC2 COL1A2 TGFB1 CPN1 MYBL2 VCAM1 EFEMP1 RPSA CCND1 FOXO1 LIN28A RARB AEN EPHX3 VRTN RASSF1 ICAM1 DDAH1 RAP1GAP ETV4 MAP2K4 CAV1 CDC25C BCL2 CTNND2 CTNNB1 ADM NME1
Column: KEPI_A_2308920_SM8430.xlsx-gene-Significant_Genes_in_PC-Based_Analysis

Paper: PMC10965114
